Paper: PMC4607051
Source: Rummagene, which extracts columns of genes from supplementary tables. Genes are given as human symbols even where the study used another organism, and not in the table's order.

Column: v1.xml-Table_3-Admission_values
Genes (5): CPB2 SERPINE1 TAT TF TFPI
